Source: Rummagene, which extracts columns of genes from supplementary tables. Genes are given as human symbols even where the study used another organism, and not in the table's order.

Genes (23): OGN INHBA GHR FABP4 AGTR1 RNASE2 PDGFRB RBP4 DKK1 SLC22A17 PROC S100A12 GCG STC1 APOD PENK CTLA4 AGT F2R NRP1 PGF CARD11 CXCR4
Column: DM2021-4251763.nxml--ID
Caption: We firstly screened 23 prognosis-related IRGs for gastric cancer with p value < 0.05 (**Table 1**)  Prognosis-related immune-related genes in gastric cancerINHBAF2RPGFPDGFRBFABP4GHRSTC1NRP1CTLA4SLC22A17AGTGCGCARD11RNASE2PENKCXCR4AGTR1S100A12PROCOGNDKK1RBP4APOD

Paper: PMC8602949
